Source: Rummagene, which extracts columns of genes from supplementary tables. Genes are given as human symbols even where the study used another organism, and not in the table's order.

Genes (6): RORC AR RXRA ESR1 PGR RXRB
Column: PRP2-10-e00976-s001.docx-0-AURKA
Caption: total of 35 target proteins (from 87 proteins, fit value >8) were selected (Table **S1**)  Tables S1–S2  Click here for additional data file

Genes (6): NR3C2 PPARG ESR2 TGFBR1 CDK2 VDR
Column: PRP2-10-e00976-s001.docx-0-PPARD
Caption: total of 35 target proteins (from 87 proteins, fit value >8) were selected (Table **S1**)  Tables S1–S2  Click here for additional data file

Genes (6): NR1H2 CHEK1 TYK2 RORA MAPK14 GRIA2
Column: PRP2-10-e00976-s001.docx-0-JAK3
Caption: total of 35 target proteins (from 87 proteins, fit value >8) were selected (Table **S1**)  Tables S1–S2  Click here for additional data file

Genes (6): FYN JAK2 SYK JAK1 IGF1R NR1I2
Column: PRP2-10-e00976-s001.docx-0-GSK3B
Caption: total of 35 target proteins (from 87 proteins, fit value >8) were selected (Table **S1**)  Tables S1–S2  Click here for additional data file

Genes (6): MAPK10 HSP90AA1 NR1H3 PTPN1 KIF11 CAMK2D
Column: PRP2-10-e00976-s001.docx-0-PDPK1
Caption: total of 35 target proteins (from 87 proteins, fit value >8) were selected (Table **S1**)  Tables S1–S2  Click here for additional data file

Paper: PMC9206407
